Paper: PMC7312400
Source: Rummagene, which extracts columns of genes from supplementary tables. Genes are given as human symbols even where the study used another organism, and not in the table's order.

Column: ci0c00161.nxml--Target_abbreviation; ci0c00161.nxml--Unnamed_0
Caption: 43%, 57%, and 29% of the 28 proteins, respectively. Additional details are provided in **Table 4**  Best and Median Target Ranks Obtained by Different Scores for Query Sets Consisting of 10 CSMs EachProteinaHIV-1 proteasePAX8MORGHSRP2Y12BACE1HGFRAGTR1BCL2EGFRMC4RHDAC1IGF1RF11MDM2PGESBTKRENPM2AChENK2RCTSSMB1HERGF10CETPHDAC6ADAM17
Genes (24): ADAM17, F11, EGFR, TACR2, PTGES, KCNH2, REN, BTK, BACE1, CETP, MET, MDM2, IGF1R, HDAC1, OPRM1, BCL2, P2RY12, HDAC6, MC4R, AGTR1, PAX8, GHSR, F10, CTSS
